Paper: PMC10037416
Source: Rummagene, which extracts columns of genes from supplementary tables. Genes are given as human symbols even where the study used another organism, and not in the table's order.

Column: medi-102-e33323.nxml--Target_proteins
Caption: the docking score was <0 for all bindings, suggesting that binding occurs spontaneously (Table **6**)  Molecular docking results of active ingredients of Hedyotis diffusa Willd with each target protein; analyzed via Autodock Tools 1.5.7ABCC1AKT1CYP11B1CYP11B2CYP17A1CYP19A1CYP1A1CYP1A2ELANEF2IGF1RMAPK8MMP1MMP2MMP3MMP9NOS2NR1H2NR1H3NR3C1PPARAPPARDPPARGPTGS2PTK2PTK2BSELESYKTNFRSF1A
Genes (16): G6PD, SELE, ELANE, ABCB1, ESR1, VCAM1, PPARA, MMP13, MMP9, CYP1A1, NOS2, MMP2, MMP1, ADORA2A, SRC, PTK2

Column: medi-102-e33323.nxml--Unnamed_2
Genes (18): ELANE, VCAM1, MMP2, VDR, HMGCR, CYP1A2, ESR1, AKT1, STAT3, ABCC1, SELE, MMP3, PPARD, ACP1, MMP13, P2RX7, NOS2, ESR2

Column: medi-102-e33323.nxml--Unnamed_3
Genes (20): PPARG, PTGS2, ACP1, SHBG, AR, F2, CCR5, TNFRSF1A, NR1I3, MMP9, XDH, MMP2, G6PD, EGFR, ESR2, ICAM1, ELANE, ALOX5, AHR, MMP3

Column: medi-102-e33323.nxml--Unnamed_4
Genes (17): NR3C1, F2, MMP9, AKT1, SELE, BCL2, ELANE, MMP3, ICAM1, TNKS, MPO, SLC6A3, CYP1A2, MAPK8, AR, FAP, PSEN1

Column: medi-102-e33323.nxml--Unnamed_5
Genes (15): FGFR1, VCAM1, ALOX5, NOS2, MPO, MMP9, MMP2, TYR, ESR1, EGFR, SRC, PTGS2, G6PD, CCR5, PGR

Column: medi-102-e33323.nxml--Unnamed_6
Genes (17): MPO, CXCR3, NR1H2, MMP9, PTK2, CYP17A1, HMGCR, ESR2, ICAM1, ELANE, VDR, SELE, STAT3, PPARA, AR, NOS2, XDH

Column: medi-102-e33323.nxml--Unnamed_7
Genes (16): XDH, STAT3, BCL2, SYK, PPARG, MPO, IGF1R, PTK2B, NR3C1, FGFR1, PPARD, ICAM1, F2, NR1H2, CYP19A1, CYP1A2

Column: medi-102-e33323.nxml--Unnamed_8
Genes (15): IDH1, G6PD, VCAM1, MAPK8, TNFRSF1A, CCR5, CYP1A1, CA3, PPARG, NOS2, F2, PTGS2, NR3C2, PTPN6, NR1H3

Column: medi-102-e33323.nxml--Unnamed_9
Genes (15): MDM2, HMGCR, SELE, SHBG, CCR5, IGF1R, PTGS2, NR1H2, NR1H4, STAT3, TYR, CYP1A2, CHEK1, PPARA, HSD17B2

Column: medi-102-e33323.nxml--Unnamed_10
Genes (13): MMP1, CYP11B1, DRD2, ICAM1, NR1I3, INSR, PPARD, CXCR3, PTK2, SOAT1, SLC6A3, SYK, CHEK1

Column: medi-102-e33323.nxml--Unnamed_11
Genes (13): IGF1R, PSEN1, NR3C1, MMP13, CYP11B2, MMP1, PTK2B, CSF1R, CYP1A2, MAPK8, STAT3, TYR, EGFR

Column: medi-102-e33323.nxml--Unnamed_12
Genes (15): EGFR, VCAM1, TNFRSF1A, MMP2, NR3C2, MDM2, MMP1, CYP17A1, PSEN1, PTPN6, LTB4R, MMP9, CYP1A1, ELANE, PTGES

Column: medi-102-e33323.nxml--Unnamed_13
Genes (14): SOAT1, PGR, MMP13, F2, MAPK8, MPO, MMP1, EGFR, TYR, CYP19A1, MMP3, VDR, ELANE, PTGS2

Column: medi-102-e33323.nxml--Protein
Genes (29): PPARD, NR3C1, PPARG, IGF1R, CYP1A1, MMP9, CYP19A1, SELE, PTGS2, NOS2, PTK2, AKT1, CYP1A2, MAPK8, ABCC1, TNFRSF1A, F2, CYP11B1, MMP2, NR1H2, PTK2B, ELANE, PPARA, SYK, MMP3, MMP1, NR1H3, CYP11B2, CYP17A1
